Paper: PMC11320002
Source: Rummagene, which extracts columns of genes from supplementary tables. Genes are given as human symbols even where the study used another organism, and not in the table's order.

Column: tp-13-07-1161.nxml-Table_1-Gene
Genes (6): PPP1CB LZTR1 SHOC2 BRAF PTPN11 KRAS
